Paper: PMC2777669
Source: Rummagene, which extracts columns of genes from supplementary tables. Genes are given as human symbols even where the study used another organism, and not in the table's order.

Column: v1.xml-Table_6-Unnamed_0
Genes (6): CD8A IL4 IL2 CD4 IL6 NCAM1
